Paper: PMC13602759
Source: Rummagene, which extracts columns of genes from supplementary tables. Genes are given as human symbols even where the study used another organism, and not in the table's order.

Column: v1.xml-Table_1-Subtype
Genes (6): SMAD2, SMAD3, TGFB2, TGFB3, TGFBR1, TGFBR2

Column: v1.xml-Table_1-Gene
Genes (7): IPO8, SMAD2, SMAD3, TGFB2, TGFB3, TGFBR1, TGFBR2
